Source: Rummagene, which extracts columns of genes from supplementary tables. Genes are given as human symbols even where the study used another organism, and not in the table's order.

Genes (688): ABCA7, ABCA8, ABTB1, ACADVL, ACOD1, ACTB, ACTR6, ADAM29, ADAM8, ADAMTS18, ADGRE5, ADGRF1, ADGRG3, ADM, ADPRM, ADRM1, AKR1A1, AKR1C3, AKT1, ALAS2, ANKRD12, ANKRD22, ANKRD36C, ANKRD49, ANXA1, AP2S1, ARF5, ARGFX, ARHGAP9, ARL14EP, ARPC1B, ARPC4-TTLL3, ARRB2, ASNSD1, ASS1, ATF3, ATG3, ATP2A3, ATP5F1C, ATP5F1E, ATP5MC1, ATP5ME, ATP5MG, ATP5MJ, ATP5MK, ATP5PF, ATP5PO, ATP6AP1, ATP6V0D1, ATP6V1G1, BANF1, BATF2, BCL2A1, BDH2, BEX2, BID, BLOC1S2, BPIFB1, BST2, C17orf100, C19orf38, C1QC, C1QTNF2, C2orf76, C5orf46, CACNA1E, CACNG2, CALM3, CARD16, CASP5, CCDC152, CCDC18, CCDC83, CCL2, CCL23, CCN5, CCNA1, CCT2, CD274, CD37, CD3D, CD44, CD52, CD55, CD69, CD74, CD8B2, CDA, CDC20B, CDC34, CDH1, CDH11, CDH17, CDH18, CDH19, CDH7, CEACAM1, CEBPZ, CENPQ, CETN3, CFAP263, CFAP299, CFAP36, CFP, CHMP5, CHRNA6, CHRNB4, CIDEA, CIRBP, CIT, CLEC2B, CLEC9A, CMPK2, CMTM2, CNTN2, CNTNAP3B, COL11A1, COL12A1, COL22A1, COL23A1, COMMD3, COMMD6, COMMD8, COPZ1, CORO1A, COX4I1, COX5A, COX6C, COX7A2, COX7B, COX7C, COXFA4, CRIP1, CRX, CS, CSF3R, CSK, CSMD2, CSNK1D, CSNK2A3, CSRNP1, CSTA, CTCFL, CTDP1, CTNND2, CTSA, CTSH, CWC15, CWF19L2, CXCL8, CXXC4, CYBA, DAW1, DBI, DCAF13, DEPDC7, DHPS, DIO2, DLK1, DMAC1, DMTN, DNAJC19, DNAJC22, DNTTIP2, DOK2, DPEP2, DPH5, DPM1, DPP7, DPY30, DRAP1, DSCAM, DYNLL1, DYSF, EAF2, EDIL3, EEF1A1, EFHD2, EIF3E, EIF3F, EIF3H, EIF4A1, ELAVL3, ELAVL4, ELFN1, ELOB, EMC2, EMP2, EMP3, EPHA10, EPHA7, EPSTI1, ERGIC2, ERH, ESF1, ETV1, ETV7, EVI2A, FBXO4, FBXO6, FBXO7, FCER1A, FCER1G, FCGR1A, FCGR2A, FCGRT, FGF13, FKBP3, FKBP8, FLOT1, FMNL1, FMO1, FOLR3, FSIP2, FST, FTH1, FXYD5, GALNT15, GALNTL6, GAPDH, GATD3, GBP1, GBP6, GIMAP7, GIN1, GJC1, GKAP1, GLDN, GLI3, GLIPR1, GMFG, GNAS, GNL3, GOLGA4, GOLGA8B, GPR108, GPR146, GPRC5A, GRID1, GRIN2A, GRINA, GRK2, GSK3A, GSTP1, GUCY1A2, GUK1, GZMA, GZMH, H3-3B, HAGH, HAT1, HAUS1, HCK, HDAC10, HDDC2, HELZ2, HEMGN, HERC5, HES1, HINT1, HM13, HMGB1, HMGB2, HMGN3, HNF1A, HNRNPA1, HNRNPA2B1, HOXC8, HSP90AA1, HSPA4L, HTR1D, HTR4, IDO1, IFI30, IFI35, IFI6, IFIT3, IFITM3, IFT25, IFT56, IFT74, IGF2BP1, IGLL5, IL1RN, IL2RG, IL32, IRF7, IRX2, ISG15, ISG20, ITGB2, ITGB7, JAML, KBTBD3, KCNH5, KCNJ16, KDR, KIAA1549L, KIF20B, KLRB1, KLRC1, KLRF1, KRCC1, KREMEN1, KRTCAP2, LAMP3, LAMTOR4, LAMTOR5, LAP3, LARP1B, LARP7, LAT2, LDHB, LENG1, LGALS9, LHX9, LILRB4, LIMD2, LINC02798, LPAR6, LRATD1, LRPAP1, LRRC25, LRRC4C, LRRTM4, LSM3, LUZP2, LXN, LY96, LYPD5, MAEA, MAGOH, MAN1A2, MAP2K2, MAPK10, MARK1, MCTS1, METTL18, MGAT4C, MIX23, MKRN1, MOCS2, MPP1, MPP4, MRPL1, MRPL22, MRPL3, MRPL32, MRPL39, MRPL40, MRPL47, MRPL50, MRPL51, MRPS18C, MRPS21, MRPS22, MRPS28, MRPS33, MSI1, MT2A, MTX2, MX1, MYH15, MYL6, MYO1F, MYT1L, NAGK, NAIP, NANOG, NASP, NCF1, NCF2, NDUFA1, NDUFA11, NDUFA5, NDUFAF4, NDUFAF5, NDUFB3, NDUFB9, NDUFS4, NDUFS5, NDUFS7, NECTIN2, NFE2, NFKBIA, NFYB, NGDN, NIFK, NKAIN2, NKG7, NLRP1, NME1, NOS2, NOSIP, NOSTRIN, NOVA1, NPFFR1, NPRL3, NR2F2, NRXN3, NSA2, NSFL1C, NSMCE2, NTRK2, NTRK3, NUCB2, NUTM1, NXF1, OAS1, OAS2, OAS3, OASL, OAZ1, OCIAD2, ONECUT2, OPRM1, OR11G2, OR2AT4, OR4D9, OR8A1, OS9, OST4, PABPC1, PBDC1, PBXIP1, PCDH17, PCDHA4, PCDHB11, PDCD10, PDCD1LG2, PDE11A, PDLIM3, PDLIM7, PDZK1IP1, PGLS, PHB2, PHF5A, PIN4, PINK1, PISD, PKD1L2, PKMYT1, PKN1, PLSCR1, PML, PNPLA2, POLR2K, POTEM, PPBP, PPDPF, PPIA, PPIG, PPIL3, PPP1R18, PPP1R1C, PPP1R7, PQBP1, PRAM1, PRDM7, PRDX5, PSAP, PSMA4, PSMB10, PSMC6, PSMD4, PTCHD1, PTPN6, RAB3B, RACK1, RASGEF1C, RBAK, RBCK1, RBFOX1, RBIS, RBM38, RBP7, RBX1, RELA, RELN, RGL4, RGS18, RHBDD2, RHOC, RIDA, RIMS2, RIOK2, RNASET2, RNF10, RPL10, RPL11, RPL13A, RPL21, RPL22L1, RPL23, RPL24, RPL26, RPL26L1, RPL27, RPL27A, RPL28, RPL3, RPL30, RPL31, RPL32, RPL34, RPL35, RPL35A, RPL36AL, RPL37, RPL39, RPL4, RPL41, RPL5, RPL6, RPL7, RPL8, RPL9, RPLP0, RPS11, RPS14, RPS15A, RPS16, RPS19, RPS2, RPS20, RPS21, RPS23, RPS24, RPS27, RPS27A, RPS29, RPS3A, RPS6, RPS6KB2, RPS7, RPSA, RSAD2, RSL24D1, RUNX1T1, RWDD1, RWDD3, RYR2, S100A8, S100P, SAMHD1, SAT1, SCN2A, SCN7A, SCOC, SDC3, SEC14L1, SEC14L3, SEM1, SEMA3D, SEMA3E, SEMA6D, SEPTIN4, SERPING1, SERPINI1, SF1, SF3B6, SH2D1A, SH3GLB2, SHANK2, SHKBP1, SIPA1, SIX1, SKA2, SLC11A1, SLC25A39, SLC30A10, SLC35A1, SLC44A2, SLC6A15, SLC9C2, SMIM30, SMTNL1, SNAP91, SNF8, SNRPD1, SNRPD2, SNRPE, SNRPG, SNTG1, SNX4, SNX7, SOCS1, SOCS3, SOD2, SOD3, SORCS1, SP100, SPATS1, SPATS2L, SRP14, SRRM3, SRSF2, STAT6, STUB1, STX10, STXBP2, SUB1, SUMO1, SUPT20H, SVIP, SYT7, TATDN1, TAX1BP1, TBC1D3D, TBC1D3E, TBCA, TBPL2, TBX5, TBXAS1, TCEAL1, TCIRG1, TCN2, TEAD1, TECR, TENM2, TENM3, TFAP2C, THEMIS2, TIMM8B, TMA7, TMCC2, TMCO1, TMEM120A, TMEM126A, TMEM233, TMEM91, TNFRSF17, TNFSF13B, TNIP1, TOMM5, TOMM7, TPH2, TPM3, TPT1, TRAT1, TRIAP1, TRMT10C, TRMT11, TRMT112, TSC22D4, TWIST1, TXNDC17, TYMP, TYROBP, UBA52, UBE2L6, UBE2T, UBXN1, UGT2B7, UNC119, UNC5D, UPP1, UQCRB, UQCRH, UQCRQ, USF2, USP16, VIM, VNN2, VPS28, VRK1, VWA3B, WARS1, WDR89, XCL2, XRCC4, YAE1, YPEL3, YWHAB, ZBTB8B, ZC3H15, ZCCHC10, ZFAND1, ZMAT1, ZNF181, ZNF22, ZNF302, ZNF32, ZNF480, ZNF613, ZNF683, ZSWIM8, ZUP1
Column: mmc12.xlsx-CoV-other-Table_S6_Overlap_of_alternatively_spliced_and_differentially_expressed_genes_in_seasonal_coronavirus
Caption: SARS-CoV-2 (Severe) group, compared with SARS-CoV-2 (Mild) group (Supplementary Figs. S5A and C and **Table S6**)  Multimedia component 12

Genes (2347): A2M, AAAS, AAMP, AANAT, AARS1, AARSD1, ABCA1, ABCA7, ABCC6, ABCD1, ABCF3, ABHD17A, ABHD5, ABI3, ABR, ABTB1, ABTB2, ACAA1, ACADVL, ACAP3, ACD, ACIN1, ACO1, ACO2, ACOT8, ACOT9, ACOX1, ACP1, ACP2, ACSF3, ACSL1, ACSL3, ACSL5, ACSS2, ACTA2, ACTB, ACTG1, ACTN1, ACTN3, ACTR1A, ACVRL1, ADA, ADAM15, ADAM8, ADAMTS5, ADAMTSL4, ADAP1, ADAP2, ADAR, ADCK2, ADD1, ADGRE3, ADGRE5, ADGRG3, ADK, ADM, ADPRH, ADRM1, ADSL, AFF1, AFTPH, AGRN, AGTRAP, AIM2, AIMP2, AIRE, AK1, AK2, AK5, AKAP8L, AKIRIN2, AKNA, AKR1A1, AKR1C3, AKR7A2, AKT1, AKT2, ALAS2, ALDH16A1, ALDH3A2, ALG13, ALG5, ALKBH6, ALKBH7, AMBRA1, AMDHD2, AMFR, AMOTL2, AMPD2, AMZ2, ANAPC16, ANAPC5, ANAPC7, ANGPT1, ANK1, ANKFY1, ANKHD1, ANKRD13A, ANKRD13D, ANKRD22, ANKRD45, ANXA1, ANXA11, ANXA2, ANXA4, ANXA5, ANXA6, ANXA7, AOAH, AP1B1, AP1G2, AP2B1, AP2M1, AP2S1, AP3S2, AP5B1, APEH, APEX1, APH1A, APH1B, APLP2, APMAP, APOBEC3A, APOBEC3C, APOBEC3F, APOBEC3G, APOL1, APOL2, APOL4, APOL6, APRT, AQP3, AQP9, ARAF, ARAP1, ARF5, ARFGAP2, ARFRP1, ARHGAP1, ARHGAP25, ARHGAP27, ARHGAP30, ARHGAP4, ARHGAP45, ARHGAP6, ARHGAP9, ARHGDIA, ARHGEF1, ARHGEF11, ARHGEF18, ARHGEF2, ARHGEF4, ARHGEF40, ARID5A, ARL8A, ARMH1, ARPC1B, ARPC2, ARPC3, ARRB2, ARRDC1, ARSA, ASAH1, ASB8, ASCC1, ASCC2, ASPHD2, ASPRV1, ASPSCR1, ATF3, ATF4, ATF5, ATG13, ATG16L2, ATG4B, ATG4D, ATIC, ATOSB, ATP13A1, ATP13A2, ATP2A3, ATP5F1A, ATP5F1C, ATP5F1E, ATP5MC3, ATP5ME, ATP5MF, ATP5MJ, ATP5PB, ATP5PF, ATP5PO, ATP6AP1, ATP6V0B, ATP6V0D1, ATP6V0E2, ATP6V1E1, ATPSCKMT, ATRIP, ATXN10, ATXN2L, ATXN7L3, AUP1, AVP, AXL, B4GALT5, BABAM1, BACC1, BAIAP3, BANF1, BANP, BAP1, BATF2, BATF3, BAX, BCAM, BCAP31, BCKDHA, BCKDK, BCL2L12, BCL2L13, BCL3, BCL6, BCL7B, BCL7C, BCR, BDH2, BECN1, BEX2, BEX3, BEX5, BID, BIN1, BIN2, BIRC7, BLCAP, BLTP2, BLVRA, BLVRB, BMPR2, BOP1, BORCS8-MEF2B, BRAT1, BRCA2, BRD7, BRICD5, BRMS1, BSCL2, BSDC1, BST1, BST2, BTF3, BTN2A1, BTN3A2, BUD23, BUD31, C12orf57, C19orf53, C1GALT1, C1QA, C1QB, C1QC, C1orf162, C1orf226, C2orf76, C3AR1, C5, C5AR1, C6orf62, C8G, CA12, CACNA1A, CACNA1E, CACNA2D3, CACNB4, CALCOCO1, CALCOCO2, CALHM6, CALM3, CAMK1, CAMK2G, CANT1, CAP1, CAPG, CAPN1, CAPN3, CARD19, CARD6, CARD8, CARS2, CASC3, CASP1, CASP10, CASP4, CASP5, CASP7, CASP8, CAST, CBFA2T3, CBR3, CBX3, CC2D1B, CCDC159, CCDC167, CCDC194, CCDC40, CCDC71L, CCDC88B, CCDC88C, CCL2, CCL8, CCM2, CCNA1, CCND3, CCNDBP1, CCNJL, CCNK, CCNL2, CCNY, CCR1, CCRL2, CCS, CCT2, CD164, CD177, CD1C, CD1E, CD2, CD22, CD244, CD274, CD2AP, CD300A, CD300E, CD300H, CD302, CD33, CD37, CD38, CD3D, CD3E, CD44, CD47, CD48, CD52, CD55, CD6, CD68, CD74, CD79A, CD82, CDA, CDC123, CDC16, CDC25B, CDC27, CDC34, CDC37, CDC42, CDC42EP4, CDC42SE1, CDH2, CDIPT, CDK10, CDK11A, CDK11B, CDK16, CDK4, CDK5RAP3, CDKN1A, CDV3, CEACAM1, CEACAM19, CELF2, CEP63, CERS2, CES1, CES2, CETN3, CETP, CFAP210, CFAP45, CFAP58, CFAP68, CFAP97D1, CFDP1, CFLAR, CFP, CGAS, CHCHD5, CHCHD7, CHD3, CHD4, CHD8, CHMP1A, CHMP2B, CHMP5, CHP1, CHPF2, CHRNB2, CHST15, CHSY1, CHTF8, CHTOP, CIAPIN1, CIC, CIMAP1B, CINP, CIRBP, CIZ1, CKLF, CKLF-CMTM1, CLASRP, CLC, CLDND1, CLDND2, CLEC12A, CLEC4A, CLEC4E, CLEC5A, CLEC7A, CLEC9A, CLIC3, CLK3, CLMB, CLN3, CLTA, CLTB, CMPK1, CMPK2, CMTM2, CMTM7, CMTR1, CNBP, CNFN, CNN2, CNOT1, CNOT2, CNP, CNPPD1, CNTNAP3, CNTRL, COASY, COG4, COL23A1, COL6A2, COL6A3, COMMD3, COMMD4, COMMD6, COMMD9, COMTD1, COP1, COPA, COPS3, COPZ1, COQ4, CORO1A, CORO1B, COX20, COX4I1, COX5A, COX6C, COX7A2, COX7B, COX7C, COXFA4, CPA3, CPNE1, CPPED1, CPQ, CPVL, CREB3, CRIP1, CRIP2, CRLF3, CRTAP, CRTC2, CS, CSAD, CSDE1, CSE1L, CSF1R, CSF2RB, CSF3R, CSK, CSNK1A1, CSNK1D, CSRNP1, CSTA, CTBP1, CTCF, CTDNEP1, CTDP1, CTDSP1, CTDSP2, CTNNB1, CTSA, CTSC, CTSD, CTSH, CTSL, CTSW, CXCL10, CXCR1, CXCR2, CXXC1, CYBA, CYBC1, CYP27A1, CYP2J2, CYP4F22, CYREN, CYRIB, CYSTM1, CYTH1, CYTH2, CYTH4, DAP3, DAPP1, DAZAP1, DBF4B, DBI, DBNL, DCAF12, DCAF13, DCTN1, DCUN1D3, DCXR, DDX1, DDX23, DDX27, DDX41, DDX49, DDX5, DDX56, DDX60, DDX60L, DEAF1, DECR1, DEDD2, DEF8, DEFA1B, DEGS1, DENND1C, DENND3, DENND4B, DENND5A, DGAT2, DGKA, DGKZ, DGLUCY, DGUOK, DHPS, DHRS12, DHRS13, DHRS9, DHX34, DHX58, DIABLO, DISC1, DLST, DMAC1, DMTN, DNAH17, DNAJA1, DNAJC11, DNAJC4, DNAJC7, DNM2, DNPEP, DNTTIP1, DOCK2, DOCK4, DOCK5, DOCK8, DOK2, DOK3, DPEP2, DPEP3, DPF2, DPH5, DPH7, DPM1, DPP7, DPY30, DRAM2, DRAP1, DRC12, DRC8, DRG2, DTNBP1, DTX3L, DUS1L, DUSP22, DUSP5, DUT, DVL2, DYNC1H1, DYNC1I2, DYNLT1, DYSF, DZIP1L, E2F1, EBF4, EBP, ECE1, ECI2, ECSIT, EDC4, EDEM2, EDF1, EEF1A1, EEIG1, EFHC2, EFTUD2, EGLN1, EGR1, EGR2, EHBP1L1, EIF1, EIF2A, EIF2AK2, EIF2B4, EIF2B5, EIF2S2, EIF3B, EIF3D, EIF3E, EIF3F, EIF3G, EIF3H, EIF3I, EIF3J, EIF3L, EIF3M, EIF4A1, EIF4A2, EIF4B, EIF4E, EIF4G2, EIF4H, EIF6, ELAPOR1, ELAVL1, ELF1, ELF4, ELMO1, ELOB, ELOVL1, ELOVL3, ELOVL6, ELP2, EML3, EMP1, EMP3, ENKUR, ENPP1, ENTPD1, ENTPD2, ENTPD6, EPAS1, EPB41, EPB41L3, EPB41L5, EPHB2, EPHB3, EPN1, EPS15, EPS15L1, EPSTI1, ERCC1, ERGIC1, ERGIC3, ERH, ERICH3, ERP29, ERVK3-1, ESD, ESYT1, ETFA, ETHE1, ETV6, ETV7, EVI2B, EVL, EWSR1, EXOC3, EXOC3L1, EXOSC10, EXOSC2, FAM117A, FAM174B, FAM177A1, FAM209A, FAM20A, FAM229B, FAM32A, FAM50A, FAM78A, FAM8A1, FANCA, FAP, FARS2, FARSA, FASTK, FAU, FBH1, FBRSL1, FBXL5, FBXO39, FBXO6, FBXO7, FBXO9, FBXW5, FCER1A, FCER1G, FCGR1A, FCGR2A, FCGR2B, FCGR2C, FCGR3B, FCGRT, FCHO1, FCHSD1, FCMR, FDPS, FERMT3, FES, FFAR2, FFAR3, FFAR4, FGD2, FGD3, FGF13, FGFBP2, FGR, FHIP1B, FHL3, FHOD1, FIBP, FIS1, FKBP2, FKBP5, FKBP8, FLCN, FLI1, FLNA, FLOT1, FLOT2, FLT3LG, FLVCR2, FMNL1, FMNL2, FNTA, FPR2, FPR3, FRMD3, FRMPD3, FTH1, FUCA2, FUNDC2, FUOM, FXR2, FXYD5, FXYD6, FXYD7, FYB1, FYN, FYRD1, G0S2, GAB2, GAB3, GABARAPL1, GADD45B, GADD45GIP1, GAK, GALM, GALNS, GALT, GAPDH, GARS1, GAS6, GATA1, GATAD2A, GATD1, GBA1, GBF1, GBP1, GBP3, GBP4, GBP5, GBP6, GCA, GCH1, GCNT3, GDF15, GET4, GGA1, GGA3, GGT1, GGT5, GGTA1, GID8, GIGYF1, GIMAP4, GIMAP7, GIMAP8, GIT2, GK, GKAP1, GLA, GLB1L2, GLE1, GLIPR2, GLMP, GLT1D1, GLYR1, GM2A, GMFG, GMIP, GMPPA, GNAS, GNB1, GNB2, GNG2, GNG5, GNL3, GNLY, GNPTG, GORASP1, GPAA1, GPANK1, GPBAR1, GPD2, GPR108, GPR141, GPR15, GPR27, GPR34, GPR42, GPR84, GPS1, GPT2, GPX4, GRAMD1A, GRAMD1B, GRAMD1C, GRAP2, GRHPR, GRIN2D, GRIN3A, GRINA, GRIPAP1, GRK2, GRN, GSK3A, GSN, GSS, GSTK1, GSTP1, GTF2F1, GTF3A, GTPBP1, GTPBP2, GUCY1A1, GUK1, GUSB, GYG1, GYPC, GZMA, GZMH, GZMK, H1-0, H2AC19, H2AZ1, H2AZ2, H2BC12, H2BC17, H2BC18, H2BC21, H2BC5, H2BC9, H3-5, H4C14, H4C4, H4C8, H4C9, HACD4, HADHA, HAGH, HAT1, HAUS1, HAUS4, HAVCR2, HAX1, HBA1, HBEGF, HCAR2, HCAR3, HCK, HCLS1, HDAC10, HDAC3, HDAC5, HDAC7, HDDC2, HDLBP, HEATR5B, HELZ2, HEMGN, HERC5, HERC6, HERPUD1, HES4, HESX1, HEXA, HEXD, HEY1, HFE, HGS, HHEX, HIF1A, HINT1, HIRA, HK3, HLA-B, HLA-G, HM13, HMGA1, HMGB1, HMGN1, HMGN2, HMGN3, HNRNPA1, HNRNPA2B1, HNRNPA3, HNRNPC, HNRNPD, HNRNPH3, HNRNPK, HNRNPLL, HNRNPM, HNRNPUL1, HOPX, HPCAL1, HPN, HPS1, HS1BP3, HSD17B11, HSD17B4, HSH2D, HSPA6, HSPB1, HSPB9, HSPD1, HTRA2, HUWE1, ICAM2, ICAM3, IDH3B, IDH3G, IDO1, IDS, IFFO1, IFI16, IFI30, IFI35, IFI44, IFI44L, IFI6, IFIH1, IFIT1, IFIT2, IFIT3, IFIT5, IFITM1, IFITM2, IFITM3, IFNAR2, IFNGR2, IFT56, IGFLR1, IGSF23, IKBKB, IKBKE, IL10RB, IL15RA, IL18R1, IL18RAP, IL1B, IL1R2, IL1RN, IL27, IL2RG, IL32, IL4I1, IL4R, ILF3, ILK, ILRUN, IMMT, IMP4, IMPA2, IMPDH1, IMPDH2, ING4, INO80B, INO80E, INPP5K, INPPL1, INTS11, INTS4, INTS8, IRF1, IRF2, IRF3, IRF5, IRF7, IRS1, ISCU, ISG15, ISG20, IST1, ISY1, ITGAL, ITGAX, ITGB1BP1, ITGB2, ITGB4, ITGB7, ITPRID2, ITPRIP, IWS1, JAML, JAZF1, JMJD8, JOSD2, JPH4, JUP, KARS1, KAT2A, KAT5, KATNB1, KCNAB2, KCND1, KCNG1, KCNJ15, KCTD14, KHDRBS1, KIAA0040, KIAA0319L, KIAA1958, KIF22, KLF5, KLF6, KLHDC7B, KLHDC8B, KLRB1, KLRC1, KLRC3, KLRF1, KMT2B, KPNA2, KPNB1, KPTN, KRTCAP2, KXD1, KYAT3, LAMP1, LAMP3, LAMTOR4, LAMTOR5, LAP3, LAPTM5, LARP1B, LARS1, LAT, LAT2, LCK, LCMT1, LCP2, LDHB, LEF1, LETMD1, LFNG, LGALS2, LGALS3BP, LGALS9, LHFPL2, LIF, LIG1, LILRA2, LILRA3, LILRA6, LILRB1, LILRB4, LIMD2, LIMK2, LIN37, LINC02798, LITAF, LMBR1L, LMNB1, LMO2, LONP1, LPAR2, LPGAT1, LRCH4, LRG1, LRPAP1, LRRC25, LRRC37A3, LRRK2, LRRN1, LRWD1, LSM14B, LSM3, LSM7, LTAP1, LTBP3, LTBR, LY6E, LY86, LY96, LYN, LYPD5, LYPLA2, LYRM1, LYRM4, LYSMD2, M6PR, MACROH2A1, MAD1L1, MAD2L2, MADCAM1, MAFB, MAGOH, MAL, MAN1A2, MAN2A2, MAN2B1, MAN2C1, MAP1LC3A, MAP1S, MAP2K1, MAP2K2, MAP2K3, MAP2K6, MAP3K11, MAP3K15, MAP4K1, MAP4K2, MAP4K4, MAP7D1, MAP7D3, MAPK12, MARCHF10, MARCHF2, MARCHF6, MARCHF7, MARCKS, MARCO, MARK2, MARK3, MARS1, MASTL, MATCAP1, MATK, MAX, MBD4, MBD6, MCEMP1, MCL1, MCOLN1, MCRS1, MDH1, MDK, MED16, MED4, MEF2B, MEFV, MEMO1, MERTK, METTL18, METTL3, MFF, MFN2, MFNG, MFSD1, MFSD12, MIA3, MIB2, MICAL1, MICB, MIIP, MILR1, MINDY1, MITD1, MIX23, MKNK2, MKRN1, MLKL, MLST8, MLX, MMADHC, MOB2, MOB3A, MOB3C, MOCS2, MOV10, MPG, MPPE1, MPST, MPV17, MPZ, MR1, MRPL14, MRPL2, MRPL20, MRPL21, MRPL22, MRPL28, MRPL3, MRPL38, MRPL39, MRPL40, MRPL43, MRPL47, MRPL48, MRPL51, MRPL52, MRPL55, MRPS11, MRPS18A, MRPS21, MRPS33, MRPS6, MRTFA, MS4A4A, MS4A6A, MS4A7, MSL3, MSR1, MT1E, MT1G, MT1X, MT2A, MTA1, MTA2, MTCH1, MTERF2, MTF1, MTIF3, MTMR14, MVB12A, MX1, MX2, MXD1, MXD4, MYADM, MYD88, MYL12A, MYL6, MYLIP, MYO15B, MYO18A, MYO1F, MYO1G, MYO9B, MYOF, MZB1, MZT2A, MZT2B, N4BP1, NAA38, NAA60, NAAA, NACA, NADK, NADSYN1, NAGA, NAGK, NAGPA, NAIP, NAP1L1, NAPA, NARF, NASP, NAT8, NAT9, NBEAL2, NBR1, NCAPH2, NCF1, NCF2, NCF4, NCOA4, NCOA7, NCOR2, NDC80, NDUFA1, NDUFA10, NDUFA11, NDUFA13, NDUFA5, NDUFA7, NDUFA8, NDUFAF4, NDUFAF8, NDUFB3, NDUFB9, NDUFS2, NDUFS3, NDUFS4, NDUFS5, NDUFS7, NDUFS8, NDUFV2, NDUFV3, NECTIN2, NELFCD, NEURL3, NEXN, NFAM1, NFATC3, NFE2, NFIL3, NFIX, NFKBIA, NFKBIE, NFXL1, NFYC, NGLY1, NHERF4, NHSL1, NICOL1, NIFK, NINJ1, NIPBL, NKD1, NKG7, NLRC5, NLRP1, NLRP12, NME1, NME3, NME4, NMI, NMT1, NOB1, NOD1, NOD2, NONO, NOP53, NOP56, NOSIP, NPEPL1, NPL, NPM1, NPRL3, NR1H2, NR2E1, NR4A1, NRDC, NRN1, NRP2, NSFL1C, NSMCE1, NSMCE2, NT5C3A, NT5DC4, NTNG2, NUB1, NUBP1, NUBP2, NUCB1, NUCB2, NUCLEOLIN, NUDT16L1, NUMA1, NUP153, NUP62, NUP98, NXF1, OAS1, OAS2, OAS3, OASL, OAZ1, OCEL1, OCIAD1, OCIAD2, ODF2, OLFML2B, OPRL1, OPTN, ORM1, ORMDL2, OS9, OSBPL2, OSBPL6, OSCAR, OSER1, OSM, OST4, OSTC, OSTF1, OTOF, OTUB1, OTUD5, OTX1, P2RY2, P2RY6, PABPC1, PABPC4, PACS1, PAF1, PAK1, PALM2AKAP2, PAPOLA, PARP10, PARP11, PARP12, PARP14, PARP16, PARP9, PARVG, PATL1, PAX3, PAXX, PBXIP1, PCBP2, PCGF1, PCNP, PCSK7, PDCD1LG2, PDCD4, PDCD6, PDGFD, PDHB, PDLIM2, PDLIM7, PDXK, PDZK1IP1, PEBP1, PECAM1, PEF1, PET100, PFDN5, PFKFB3, PFKFB4, PFKL, PGAP1, PGGHG, PGS1, PHACTR2, PHB1, PHB2, PHC2, PHF11, PHF14, PHF21A, PHF23, PHF24, PHF5A, PHKA2, PHKG2, PHOSPHO1, PHYKPL, PI3, PI4KA, PI4KB, PICALM, PIEZO1, PIGG, PIGS, PIGT, PIGX, PIH1D1, PIK3AP1, PIK3CD, PIK3R5, PILRB, PIN1, PIN4, PINK1, PIP4P1, PISD, PITPNA, PIWIL4, PKM, PKMYT1, PKN1, PLA2G4B, PLAAT4, PLAC8, PLAGL2, PLAUR, PLBD1, PLCB2, PLD3, PLEKHG3, PLEKHJ1, PLEKHM2, PLEKHO2, PLIN3, PLSCR1, PLSCR2, PLSCR4, PLXND1, PMF1, PML, PNISR, PNKD, PNMA6A, PNPLA2, PNPLA4, PNPLA6, PNPT1, POLD2, POLDIP3, POLG, POLL, POLR1D, POLR2E, POLR2F, POLR2G, POLR3GL, POR, POU2F2, PPBP, PPCDC, PPDPF, PPHLN1, PPIA, PPIG, PPIH, PPIL3, PPL, PPM1A, PPM1F, PPM1K, PPM1M, PPP1CA, PPP1R12C, PPP1R35, PPP1R7, PPP1R9B, PPP2R5A, PPP2R5D, PPP4C, PPP6R1, PPP6R2, PPT1, PQBP1, PRAM1, PRCC, PRCP, PRDX5, PREB, PRKAG1, PRKCB, PRKCD, PRKCE, PRKD1, PRKD2, PRKRIP1, PRMT2, PRMT7, PROK2, PRR13, PRR14, PRR5, PRRG4, PSAP, PSMA1, PSMA4, PSMA5, PSMA7, PSMB1, PSMB10, PSMC5, PSMD13, PSMD2, PSMD4, PSMD6, PSME3IP1, PSTPIP1, PSTPIP2, PTBP1, PTGES2, PTGES3, PTK2B, PTP4A2, PTPA, PTPN18, PTPN2, PTPN6, PTPRE, PTPRU, PTRHD1, PTTG1IP, PTX3, PTX4, PVRIG, PXN, PYCARD, PYM1, PZP, QARS1, QSOX1, QTRT1, R3HDM4, RAB20, RAB24, RAB27A, RAB33A, RAB36, RAB43, RAB4B, RAB5B, RAB5C, RAB5IF, RAB8A, RABGAP1L, RABL6, RACK1, RAD23A, RAF1, RALB, RALY, RAMAC, RANBP1, RANBP3, RARA, RASAL3, RASGEF1B, RASGRP2, RASGRP3, RASGRP4, RASSF1, RASSF5, RAVER1, RBBP7, RBCK1, RBIS, RBM14-RBM4, RBM23, RBM3, RBM34, RBM38, RBM39, RBM4, RBM42, RBM43, RBM6, RBP7, RELA, RELB, RELT, RENBP, RESF1, REX1BD, REXO2, RFC2, RFXANK, RGL1, RGL4, RGS10, RGS2, RGS9, RHBDD2, RHBDF2, RHOA, RHOC, RHOT2, RIGI, RIN1, RIN2, RIN3, RIPK1, RIPOR1, RIPOR2, RMC1, RMI2, RNASE1, RNASET2, RNF10, RNF13, RNF149, RNF150, RNF167, RNF181, RNF19B, RNF213, RNF216, RNF220, RNF25, RNF44, RNF7, RNPEP, RNPEPL1, RPA2, RPGRIP1, RPL10, RPL10A, RPL11, RPL12, RPL13, RPL13A, RPL15, RPL17, RPL18, RPL18A, RPL19, RPL21, RPL22, RPL22L1, RPL23, RPL24, RPL26, RPL26L1, RPL27, RPL27A, RPL29, RPL3, RPL30, RPL31, RPL32, RPL34, RPL35, RPL35A, RPL36AL, RPL37, RPL37A, RPL39, RPL4, RPL41, RPL5, RPL6, RPL7, RPL8, RPL9, RPLP0, RPLP2, RPN1, RPN2, RPS10, RPS11, RPS12, RPS13, RPS14, RPS15, RPS15A, RPS16, RPS18, RPS19, RPS2, RPS20, RPS21, RPS23, RPS24, RPS25, RPS27, RPS27A, RPS29, RPS3, RPS3A, RPS4X, RPS4Y2, RPS5, RPS6, RPS6KA4, RPS6KB2, RPS7, RPS8, RPSA, RPSA2, RPUSD1, RPUSD3, RRAS, RRBP1, RRM2, RRP12, RRP7A, RSAD2, RSBN1L, RSPH14, RSPH9, RSU1, RTF2, RTN3, RTN4, RTP4, RUBCN, RUBCNL, RUFY4, RUMY2, RUNX1, RUVBL1, RUVBL2, RWDD1, S100A3, S100P, SAFB, SAMD4A, SAMD9, SAMD9L, SAMHD1, SAP30BP, SARAF, SART1, SAT1, SAT2, SATB1, SCAF11, SCAP, SCARB2, SCGB3A2, SCN4B, SCNM1, SCO2, SCPEP1, SCYL1, SDC2, SDC3, SDF2, SDF4, SDHD, SDSL, SEC11A, SEC11C, SEC13, SEC14L1, SEC24C, SEC24D, SEC31A, SEC62, SECTM1, SELENBP1, SELENOM, SELENOW, SELL, SEM1, SENP6, SEPTIN1, SEPTIN4, SEPTIN6, SEPTIN7, SERBP1, SERF2, SERPINA9, SERPINB1, SERPING1, SETD2, SF1, SF3B3, SGSM3, SGTA, SH2D1A, SH2D2A, SH2D3C, SH3BGRL, SH3BP1, SH3BP2, SH3GLB1, SH3KBP1, SH3TC1, SHFL, SHISA5, SHKBP1, SHMT2, SIDT2, SIGIRR, SIGLEC1, SIGLEC10, SIGLEC11, SIGLEC14, SIGLEC16, SIGLEC5, SIPA1, SIPA1L1, SIPA1L2, SIRPD, SIRT6, SIRT7, SIVA1, SKAP1, SLA, SLAMF7, SLBP, SLC11A1, SLC12A8, SLC12A9, SLC15A3, SLC16A3, SLC1A3, SLC22A4, SLC25A11, SLC25A3, SLC25A37, SLC25A39, SLC26A8, SLC2A3, SLC31A2, SLC35H1, SLC38A10, SLC38A5, SLC39A9, SLC3A2, SLC44A2, SLC4A1, SLC50A1, SLC5A4, SLC5A9, SLC66A2, SLC75A1, SLCO3A1, SLIT1, SLPI, SLTM, SLX9, SMAP2, SMARCD1, SMARCD3, SMARCE1, SMCHD1, SMCO4, SMIM1, SMIM19, SMIM24, SMPD1, SMPDL3A, SMTNL1, SNAP23, SNAPC1, SNRNP70, SNRPC, SNRPD1, SNRPD2, SNRPE, SNRPG, SNRPN, SNW1, SNX12, SNX17, SNX2, SNX3, SNX6, SNX7, SOCS1, SOCS3, SOD2, SON, SORT1, SOX18, SP100, SP110, SP140, SPAG7, SPATS2L, SPCS2, SPG11, SPG21, SPG7, SPIB, SPINT2, SPNS1, SPNS3, SPOUT1, SPPL2B, SPRYD3, SPSB3, SPTAN1, SPTLC2, SQOR, SRC, SRGAP2, SRGAP2B, SRGAP2C, SRGAP3, SRP14, SRP54, SRPRA, SRRM2, SRSF11, SRSF3, SRSF5, SRSF7, SSR1, SSR2, SSRP1, SSTR3, ST14, ST3GAL2, ST3GAL4, STAB1, STAC3, STAG1, STARD3, STARD8, STAT1, STAT2, STAT3, STAT5B, STAT6, STK11, STK16, STK25, STK3, STK38, STK40, STOML1, STRADA, STRADB, STRN4, STUB1, STX10, STX11, STX16, STX3, STX4, STX5, STX8, STXBP2, STXBP3, STYXL1, SUB1, SUGP1, SULF2, SULT1A1, SUMF2, SUMO1, SUN2, SUPT20H, SUSD1, SUSD3, SVIL, SYCE1L, SYMPK, SYN2, SYN3, SYNE1, SYNPO2, SYTL1, SYTL3, TAF1C, TAF6, TAFA2, TALDO1, TANGO2, TAOK3, TAPBPL, TASL, TATDN1, TBC1D10A, TBC1D10C, TBC1D17, TBC1D2, TBC1D22A, TBC1D8, TBCB, TBKBP1, TBXAS1, TCF25, TCF3, TCF7, TCIRG1, TCN1, TCN2, TCOF1, TDRD7, TECR, TEKT1, TENT5A, TEP1, TESC, TESPA1, TEX264, TFEB, TFEC, TGFBI, TGM2, THEMIS2, THOC5, THRAP3, THYN1, TIFA, TIGD3, TIMM10, TIMM17B, TIMM50, TKT, TLDC2, TLR5, TLR7, TM2D2, TM7SF3, TMA7, TMBIM1, TMBIM4, TMBIM6, TMC6, TMED9, TMEM120A, TMEM123, TMEM126A, TMEM129, TMEM131L, TMEM140, TMEM141, TMEM150B, TMEM175, TMEM179B, TMEM183A, TMEM208, TMEM219, TMEM229B, TMEM230, TMEM252, TMEM255A, TMEM259, TMEM267, TMEM268, TMEM50A, TMEM51, TMEM63A, TMEM69, TMEM91, TMEM94, TMLHE, TMT1B, TMUB2, TMX2, TNFAIP2, TNFAIP6, TNFRSF17, TNFRSF1B, TNFRSF25, TNFRSF9, TNFSF10, TNFSF13, TNFSF13B, TNIP1, TNK2, TNNT1, TOLLIP, TOM1, TOMM5, TOMM7, TOR1B, TOR2A, TP53, TP53I11, TP53I13, TPGS2, TPM3, TPP1, TPPP3, TPRA1, TPRG1, TPT1, TPX2, TRA2A, TRA2B, TRABD, TRADD, TRAF3IP3, TRAFD1, TRANK1, TRAPPC14, TRAPPC2B, TRAPPC3L, TRAPPC6A, TRAPPC8, TREM1, TREML1, TRIB1, TRIM14, TRIM21, TRIM22, TRIM25, TRIM28, TRIM38, TRIM5, TRIM56, TRIM58, TRIM6, TRIM69, TRIM8, TRMT6, TRNAU1AP, TRPC4AP, TRPV2, TSC2, TSC22D4, TSG101, TSGA10, TSPAN32, TSPO, TSTD1, TTC21A, TTC34, TTC38, TTC7A, TTLL3, TTYH3, TUBA4A, TUBA8, TUBGCP2, TUFT1, TWF2, TXN, TXN2, TXNDC11, TXNL4A, TYK2, TYMP, TYROBP, U2AF1L4, U2AF2, UBA1, UBA52, UBAP1, UBAP2L, UBC, UBE2B, UBE2D1, UBE2D3, UBE2G1, UBE2G2, UBE2I, UBE2J2, UBE2K, UBE2L6, UBE2S, UBE2V1, UBL5, UBQLNL, UBXN1, UBXN11, UCK1, UFC1, UGP2, ULK3, UNC119, UNC13D, UNC93B1, UPP1, UQCRB, UQCRH, UQCRQ, URM1, UROD, USF1, USP10, USP15, USP18, USP20, USP21, USP3, USP39, USP4, USP6, USP7, UTP6, UTRN, UTS2, UXS1, UXT, VAV1, VCF2, VIM, VMP1, VNN2, VPS28, VPS29, VPS33A, VPS35L, VPS51, VRK3, VSIG10L, VSIR, VTI1B, WAC, WARS1, WBP1, WDFY1, WDFY4, WDR13, WDR18, WDR45, WDR6, WDR70, WDR74, WIPF1, WIPI2, XAB2, XAF1, XCL2, XKR8, XPO6, XRN1, YAE1, YARS1, YBX3, YIF1B, YKT6, YPEL3, YPEL4, YPEL5, YWHAB, YWHAH, YY1AP1, ZBED11, ZBP1, ZBTB17, ZC3H18, ZC3HAV1, ZCCHC2, ZDHHC24, ZDHHC5, ZFAND2B, ZFP36, ZFPL1, ZFYVE26, ZNF200, ZNF22, ZNF317, ZNF366, ZNF385A, ZNF410, ZNF438, ZNF467, ZNF480, ZNF496, ZNF638, ZNF683, ZNF684, ZNF688, ZNF692, ZNF703, ZNF706, ZNFX1, ZNHIT1, ZNRD2, ZSWIM8
Column: mmc12.xlsx-influenza-Table_S6_Overlap_of_alternatively_spliced_and_differentially_expressed_genes_in_influenza
Caption: SARS-CoV-2 (Severe) group, compared with SARS-CoV-2 (Mild) group (Supplementary Figs. S5A and C and **Table S6**)  Multimedia component 12

Paper: PMC9854207 (part 1 of 5)
